Paper: PMC6819590
Gene lists read by software from the paper's tables and supplementary files (Rummagene). Names were converted to human gene symbols, whatever the organism studied; row order is not kept.

Column: 12711_2019_502_MOESM2_ESM.xlsx-CNF-TN_005-Gene_Name
Caption: of outlier SNPs (Table 4). The outlier SNPs were located close to or within **2**  Additional file 2: Table S1. Outlier SNPs identified (q-value ≤ 0.05) by BayeScan in the pairwise comparison between the current TN and the six former lines. SNP ID, SNP identifier; Chromosome, chromosome number; Position, position on the chromosome; prob, posterior probabilities; log10(PO), the logarithm to 10 of Posterior Odds; qval, q-value the threshold for significance of signatures of selection; alpha, a locus-specific component indicating the strength and direction of selection, a positive value of alpha suggests diversifying selection, whereas negative values suggest balancing or purifying selection; fst, fixation index; RS ID, accession number of the SNP; Gene Name (5 kb upstream/downstream), name of a gene that is located within 10 kb (5 kb downstream/upstream) of the SNP outlier; GO BP (GO-slim), Gene Ontology slim biological process term; General Term GO BP, general Gene Ontology biological process term
Genes (8): CDC6, SLC35F2, RAB39A, CIB4, GDE1, GALM, CLEC7A, LARGE1

Column: 12711_2019_502_MOESM2_ESM.xlsx-DL_TN_005-Gene_Name
Genes (6): CCDC6, BECN1, NOL10, KIAA0513, MINDY4, UST

Column: 12711_2019_502_MOESM2_ESM.xlsx-DN_TN_005-Gene_Name
Genes (6): PKHD1L1, KSR1, DDX42, CACNG3, GOT1, GLO1
